Gene lists read by software from the paper's tables and supplementary files (Rummagene). Names were converted to human gene symbols, whatever the organism studied; row order is not kept.

Genes (54): VNN1, OAS3, DBI, CD36, MAVS, LIPA, RIGI, C1S, ISG15, ILF2, SAMHD1, PGLYRP2, C8G, HSPD1, CTSC, VTN, MBL2, PYCARD, PRDX1, C6, PTPN6, TINAGL1, IFIH1, PTX3, C2, HRG, C8A, C8B, LGALS3, CYBB, STAB1, OAS2, TRIM28, CD14, TRIM25, VDAC1, SERPINB9, PML, PTPRC, FN1, CTSH, CRP, IL18, ECM1, LIAS, MLF2, AIF1, MSRB1, LBP, MX2, ADAR, ORM1, BNIP3, COTL1
Column: ao4c09377_si_001.xlsx-micro_Imm_def_r_68-Gene_name

Genes (62): STAB1, MAP2K3, PRDX1, TRIM28, FN1, C8G, AIF1, IL18, INSR, ILF2, VDAC1, OAS2, LIAS, C6, PYCARD, CTSH, MLF2, C8B, CYBB, MSRB1, C8A, TRIM25, IL1RN, LIPA, MX2, PTPN6, C1S, ECM1, CTSC, ISG15, C3, SERPINB9, PGLYRP2, IFIH1, HSPD1, BNIP3, VNN1, SAMHD1, MBL2, DDX3X, LGALS3, MAVS, CD36, H2BC21, CRP, ADAR, PTX3, VTN, PML, TINAGL1, ORM1, DBI, CD14, OAS3, LBP, PTPRC, TLN1, COTL1, RIGI, C2, PRKCD, HRG
Column: ao4c09377_si_001.xlsx-micro_Imm_def_r_68-GN_matched

Genes (34): VTN, SERPINF1, CCN2, SFRP1, ASPN, MYOC, ABI3BP, FBLN2, APOH, VCAN, LGALS3BP, POSTN, HSD17B12, COL6A3, SOD1, LGALS3, BGN, AEBP1, CLU, TINAGL1, TGFBI, FGF1, MFGE8, TGFB1I1, LTBP2, EFEMP1, ECM1, MGP, HSP90B1, LGALS1, GLG1, TNC, DCN, COL12A1
Column: ao4c09377_si_001.xlsx-micro_ECM_35-Gene_name

Genes (35): SFRP1, COL12A1, CCN2, POSTN, HSP90B1, SOD1, COL6A3, DCN, SERPINF1, TGFBI, EFEMP1, FBLN2, TINAGL1, SPARC, AEBP1, CEP112, ABI3BP, VCAN, LGALS3, CLU, FGF1, LGALS1, GLG1, ECM1, VTN, TGFB1I1, MGP, BGN, TNC, HSD17B12, MYOC, MFGE8, LGALS3BP, LTBP2, ASPN
Column: ao4c09377_si_001.xlsx-micro_ECM_35-GN_matched

Genes (114): TPM4, NDRG1, DSP, CD44, PFN1, ESAM, SCARB2, TLN2, CASK, RAB21, MYH9, CD9, AFDN, HSPG2, EHD3, LCP1, DMD, ITGB1, GJA1, ACTR2, DAG1, YWHAZ, XIRP1, DAB2, REXO2, ANXA5, PDLIM2, SRP68, ITGA7, PDCD6IP, LASP1, MSN, PGM5, ITGB5, MPRIP, GSN, RPS8, PPIB, MCAM, IGF2R, NRAP, TGFB1I1, ARF6, ITGAV, SNTB2, HYOU1, RPS13, ZYX, LPXN, RPL4, ENAH, ITGA5, MRC2, YWHAB, RPL13A, VASP, DSC3, FLNB, RPS29, B2M, DES, TNC, CORO1C, RPS5, ARPC2, SVIL, ITGA6, TJP1, ACTN2, CD99L2, RAC1, PARVA, CYFIP1, CDH5, PDLIM7, LIMA1, JAK1, HSP90B1, HSPA9, FAP, EZR, YWHAQ, RPL12, CD59, ACTB, NEXN, NIBAN2, PLEKHA7, RPS2, CTNNB1, RPS19, ATP6V0C, PRKAR2A, ACTN4, PALLD, LIMS2, PTPRC, RPL22, RPS16, ARPC1B, CDC42EP1, KRAS, DNM2, ACTC1, CSRP2, RRAS2, MYH7, SORBS1, HSPA5, HACD3, CAP1, PDLIM1, FHL1, DPP4
Column: ao4c09377_si_001.xlsx-micro_Cell_jun_135-Gene_name

Genes (124): TGFB1I1, YWHAB, ACTB, ARPC2, SVIL, RPL13A, ICAM1, RPL4, ITGB5, PTPRC, ZYX, AFDN, PLEKHA7, ITGA7, RPS16, DSC3, JAK1, ATP6V0C, SNAP23, MCAM, CD9, LPXN, FAP, CD99L2, MPRIP, ITGAV, RPS5, HACD3, HSPA5, DNM2, GJA1, RPS29, NEXN, FHL1, YWHAZ, HSPG2, MSN, MRC2, REXO2, YWHAQ, RPS8, DSP, CORO1C, PRKAR2A, ANXA5, IGF2R, ARF6, PFN1, IQGAP1, RPS13, MYH7, CD59, RPL12, TJP1, NDRG1, CAP1, PDCD6IP, RPL22, DES, TPM4, DAG1, TNC, RPS2, CSRP2, PTPRM, ACTN4, EZR, EHD3, GSN, SRP68, CDH2, RAB21, VIM, ITGB1, DAB2, PALLD, SNTB2, HYOU1, CD44, CASK, NIBAN2, RPS19, CTNNB1, CDC42EP1, ACTR2, FLNB, CAPN2, ITGA5, TLN2, ESAM, HSPA9, SCARB2, PPIB, LCP1, SORBS1, PGM5, ADGRE5, ITGA6, LASP1, DMD, MYH9, PARVA, ACTN2, LIMS2, LIMA1, ARPC1B, RHOG, RRAS2, ACTC1, B2M, ENAH, PDLIM1, CYFIP1, VASP, NRAP, RPL27, TLN1, PDLIM2, ERBB4, XIRP1, KRAS, HSP90B1, LMAN2, CDH5
Column: ao4c09377_si_001.xlsx-micro_Cell_jun_135-GN_matched

Genes (22): NDUFB6, NDUFB11, NDUFV2, NDUFS4, NDUFA6, COXFA4, NDUFS3, NDUFS2, NDUFA10, MT-ND2, NDUFS6, MT-ND1, NDUFA8, NDUFC1, NDUFA3, NDUFB3, NDUFA2, NDUFB4, NDUFB9, NDUFS1, PARK7, NDUFB7
Column: ao4c09377_si_001.xlsx-micro_NADH_25-Gene_name

Genes (24): PARK7, NDUFS6, NDUFS4, NDUFS2, NDUFB2, NDUFB4, NDUFV2, NDUFC1, NDUFA9, COXFA4, MT-ND1, NDUFB7, NDUFB3, NDUFA8, NDUFA3, NDUFS3, NDUFS1, NDUFB6, NDUFA6, NDUFA10, MT-ND2, NDUFA2, NDUFB11, NDUFB9
Column: ao4c09377_si_001.xlsx-micro_NADH_25-GN_matched

Genes (15): ATP5PD, ADA, MT-ATP8, AK1, ATP5F1B, NME4, ATP5PF, ATP5F1A, AK4, ATP5PO, AK3, SLC25A13, ATP5ME, MT-ATP6, ADSS1
Column: ao4c09377_si_001.xlsx-micro_Ribo_21-Gene_name

Genes (19): NIPSNAP2, AK2, ATP5ME, MT-ATP8, ATP5PF, SLC25A13, AK4, ATP5F1B, ADSS1, ATP5PO, LDHB, MT-ATP6, AK1, ATP5F1A, ATP5PD, ATP5F1E, ADA, AK3, NME4
Column: ao4c09377_si_001.xlsx-micro_Ribo_21-GN_matched

Genes (301): MRPS11, TMLHE, MTIF3, MRPS9, CPT2, MRPS7, CTSA, IDH3A, MRPL2, MRPL40, PECR, MDH1, MTRES1, NAXD, FOXRED1, GCAT, DDAH1, MRPL50, PDHX, CYBB, MYOM2, PYCARD, SUCLA2, MMAB, ACLY, CLTC, MIX23, NUBPL, NIT2, SHMT1, ABHD11, ACSL1, NFU1, FAM162A, COA6, MRPL24, COQ9, SERHL2, MRPL38, SND1, GSR, SNCA, SPRYD4, ADH5, PTGES2, HCCS, NADK2, BPHL, HSPA4, VARS1, MMUT, PCCA, PPM1K, MRPS27, DHTKD1, QDPR, PRDX1, LYRM7, EEFSEC, CTSB, NDUFS5, BCL2L13, HOGA1, GSTZ1, LDHD, MRPL43, PDP1, COQ8A, CRYAB, CYB5R1, BCS1L, SDHA, NAXE, PDPR, HEBP2, AFG1L, MECR, MRPS6, NDUFAF7, FDX1, HAX1, RAB35, GATB, MLYCD, ACADSB, NME4, SLC25A21, DARS2, SLC25A35, TRMT10C, TMEM143, GATC, FITM2, DIABLO, RAI14, CPT1B, TIMM22, AADAT, PFDN4, SPG7, PNKD, ACYP2, ENDOG, SUOX, THNSL1, PLGRKT, SCP2, BAX, FASTKD4, TIMM8B, ATAD1, NUDT2, GRSF1, PFDN2, PDHA1, PLPBP, ILF3, AASS, ECHDC3, SLIRP, MRPL14, MCCC2, ALDH6A1, TXNRD2, ALDH4A1, ADHFE1, MSRA, VWA8, NIT1, ALDH1L1, FASTKD1, SOD1, MRPS30, GFM2, DBI, GPT2, ABHD10, TNNC1, PPIF, RMDN1, MTIF2, XPNPEP3, NDUFAF1, LACTB2, KYAT3, DLD, SLC25A26, MRPL1, WARS2, BCKDHA, SDHAF3, NAPG, ACADL, GLOD4, OXCT1, DSP, ACO2, MRPL9, ME3, CMPK2, IVD, TACO1, MRPS10, MYH10, OSGEPL1, SCO1, CLPB, MRPS5, TANGO2, FXN, HSDL2, MRPS23, OGDH, TRNT1, MAPK14, PGAM5, MRPL37, MRPL53, GLYAT, TMEM126A, DNM1L, PDSS2, ATPAF1, GOT2, COQ10B, MRPL19, ECHS1, MTCH1, OPA3, FUNDC2, COX20, PCBD2, CLIC4, MRPL16, MCEE, EARS2, MRPL45, LYRM1, ADPRS, DIAPH2, PALLD, MRPS18B, FKBP4, MRPL39, DLST, RAP1GDS1, GMPPB, FARS2, AMACR, MRPS25, MRPL46, ALDH5A1, TPP1, REXO2, LIAS, MRPL15, ETFA, C6orf136, CLU, HAGH, GFM1, CBR4, HDHD3, L2HGDH, SCCPDH, AGK, IARS2, MRPL18, OAT, GADD45GIP1, CMC1, ME2, PARS2, AGPS, CCT7, PRDX4, IDH3G, DUT, ALDH7A1, RDH14, COQ7, SUCLG2, NT5C3A, DYNLL1, HARS2, ABCB8, HDDC2, MRPL10, CCDC90B, METAP1D, NLN, PLA2G15, TRAK1, OXSM, GRN, HSPB7, ETFB, AGPAT5, NDUFAB1, MRPL52, BCKDK, TSFM, CLIC1, KIFBP, LARS2, ARMC1, CLYBL, PTGR3, HDHD5, ACP6, MCAT, LYRM4, ALDOC, ATP5PO, CKB, DDX23, GOLPH3, ACSF3, MRPL4, MRPS35, PCCB, SLC25A24, MRPL11, COQ6, ISCU, PPTC7, OCIAD1, HIBCH, MIMS1, MIPEP, PDK3, NLRX1, MRPL44, SLC25A19, TBC1D15, GLUL, MRPL27, SLC16A1, ACSF2, IDH3B, QRSL1
Column: ao4c09377_si_001.xlsx-micro_Mitoch_336-Gene_name

Genes (325): LYRM7, PTGR3, ACADS, OXSM, IVD, MRPL16, FASTKD4, FDX1, DBI, AP2M1, XPNPEP3, LACTB2, DLST, PLA2G15, AFG1L, MTIF2, IDH3B, GGA2, CTSZ, HDHD3, NAPG, SUCLG2, GATB, RAI14, COA6, MRPL2, PLPBP, CRYAB, PDK3, MIMS1, COX20, ME3, FITM2, CLYBL, DSP, PPTC7, CLIC4, SUOX, SNCA, SLC25A19, MTIF3, PCBD2, MRPL53, GFM2, OXCT1, MDH1, PYCARD, ADH5, SLC5A3, PCCB, SARS1, PNKD, MRPL38, ISCU, SLC25A26, COQ10B, FAHD2A, PDHX, MRPS9, PDSS2, COQ8A, MAPK13, NLRX1, MCEE, LYRM1, GCSH, BCKDHA, IDH3A, MRPL50, GRN, DUT, MRPL4, MRPS25, MIPEP, COQ6, AGK, PTGES2, ACO1, ACLY, CLIC1, TNNC1, MTRES1, CLPB, ACP6, GARS1, FKBP4, MSRA, MRPS27, CKB, DYNLL1, GSR, RAP1GDS1, CPT2, NFU1, PDPR, PFDN2, MMAB, PGAM5, TMLHE, IARS2, GOLPH3, HARS2, SLC16A1, TRNT1, AGPS, DDAH1, PARS2, ALDH6A1, SPRYD4, ECHDC3, ADHFE1, THNSL1, MYH10, KYAT3, GATC, DIABLO, REXO2, TIMM22, SLC25A24, AASS, NIT2, ALDH7A1, SDHAF3, ADPRS, QDPR, ALDOC, TRMT2A, ARMC1, PDP1, MRPS5, CCDC90B, MRPL44, FASTKD1, HAX1, MRPS10, GLOD4, CPT1B, SLC25A21, GMPPB, MRPL40, AFG3L2, ETFA, MRPL10, CLU, PRKCD, ACYP2, MRPS7, ACO2, SCP2, LDHB, TSFM, MECR, MRPL52, TMEM143, MCCC2, MRPS23, ACSF3, HDHD5, OSGEPL1, DLD, SHMT1, MRPL19, TRAK1, NAXD, OCIAD1, DNM1L, TRMT10C, MRPL43, MYL2, PECR, SCO1, RAB35, PCCA, CKMT2, ATP5PO, FARS2, PPM1K, PFDN4, RMDN1, TBC1D15, MTCH1, HK1, VWA8, ILF3, NDUFAF1, ABHD10, CMC1, ATPAF1, ACADSB, SDHA, DDX23, MRPL15, RDH14, PRDX1, HSPA4, ECHS1, LARS2, LYRM4, MRPL11, FOXRED1, ATAD1, C6orf136, NIT1, GLUL, VPS26B, PRDX4, MRPL39, CYCS, MRPL45, ACSL1, BPHL, HSPB7, GOT2, ACSF2, CBR4, OAT, SUCLA2, TANGO2, CLTC, PDHA1, OGDH, TIMM8B, CTSB, HIBCH, GSTZ1, EEFSEC, MRPS18B, GFM1, MMUT, MRPS11, FXN, BCL2L13, DARS2, NUBPL, CMPK2, KANSL1L, MARS1, CYB5R1, METAP1D, GADD45GIP1, LDHD, DHTKD1, SERHL2, HAGH, NT5C3A, CTSA, ABHD11, ENDOG, GLYAT, HDDC2, SLC45A2, NDUFAF7, ABCB8, ME2, MRPL37, BAX, TPP1, NAXE, PLGRKT, SLC25A35, MRPL46, L2HGDH, MAPK1, ALDH4A1, DIAPH2, HCCS, NLN, MYOM2, NUDT2, ERBB4, WARS2, OPA3, PPIF, MAP3K3, SOD1, LIAS, SPG7, MRPS35, NME4, ETFB, QRSL1, TRMT11, HOGA1, CYBB, SLIRP, TMEM126A, PALLD, FUNDC2, NDUFAB1, ALDH5A1, DHRS4, MRPL14, AADAT, NADK2, MRPL1, COQ7, HSDL2, FAM162A, AGPAT5, GRSF1, HEBP2, KIFBP, CHMP2B, VARS1, GCAT, MLYCD, CCT7, ALDH1L1, MRPL24, MRPL27, MIX23, GK2, SCCPDH, NDUFS5, BCKDK, SND1, GPT2, BCS1L, MAPK9, COQ9, IDH3G, MRPL18, MRPL9, MRPS30, MCAT
Column: ao4c09377_si_001.xlsx-micro_Mitoch_336-GN_matched

Genes (1921): FGGY, STAB1, YARS2, ZPR1, GJB3, L3HYPDH, ALG11, ASPM, BAG3, YWHAB, ZNF326, NES, CNPY3, THNSL2, PLEKHA7, LRRC40, MB21D2, ERBIN, ARHGAP1, KTN1, CTBS, COL18A1, MSR1, RALY, RAB3GAP2, KIF2A, HSPB8, GPNMB, GCAT, CNRIP1, UGP2, NMI, SLC25A30, PSMD7, THTPA, QDPR, VPS53, CAND1, MCCC1, LARS1, CAMK2D, PRKG1, GBA1, BCL2L13, SDC4, TNC, CEP152, TIMMDC1, NPTN, KANK3, PML, COX5A, PSMB8, NDUFS6, KNG1, GSTZ1, FBXO40, MRPS7, GSTO1, TMEM43, H1-1, F11R, PRPF19, MT-ND1, TECRL, ARL8A, PPME1, MRPS26, ASAH1, MTDH, HHATL, HIF1AN, ARHGEF2, AGTRAP, FAM241B, MYOM2, SMARCA5, TUBB6, RFTN2, DDX21, GTF2I, ADSS2, COPS5, MYOM1, EPRS1, CD302, MDH1, SNX9, SGCA, BST1, BUD23, HSPBP1, RASA1, FARS2, SERPINF1, ANPEP, NDUFA10, NIPSNAP1, ITIH1, SEC23B, SLC25A19, SLC4A1, RAB32, FYCO1, NDUFA6, RBP1, ACSF2, DHRS1, CD300LG, SDHAF3, CDC16, COPS7A, SETD3, GLUL, IARS2, MANF, ACSM5, PTGIS, AADAT, MRPL44, ARMC1, AIF1, PREX1, SNX2, YIPF3, COA6, NEK6, PLPP1, ARL6, CACNA2D1, C19orf12, DNPH1, HACD2, PCTP, TESC, GNG12, LXN, GFPT1, CES1, PALM, PYCARD, ARFGEF3, INMT, PTGR1, MIPEP, DDAH1, HOMER2, POGLUT3, LRPPRC, TUBB3, PDCD5, EML2, PPIF, COG2, CNDP2, DPP6, HSD17B14, DDAH2, NUCB1, GLOD4, EIF3A, ARF6, EEF2K, COXFA4, OXA1L, SH3BGR, ASCC2, SLC25A5, GNAI3, TMED5, FABP5, NSFL1C, LAMA1, NUP98, EIF3C, RPRD1A, RPL12, SCAMP2, GSN, BGN, IGF2R, GMFG, ITGB5, COL12A1, AARSD1, NFKB2, ALDH7A1, ARL6IP1, MRPS18A, M6PR, MRPL11, CSRP2, NNT, RAP2C, TPPP, ATP5MK, EIF3M, SAE1, MTHFD1, NID2, MYOF, TTN, NDUFAF3, FHIT, IFIH1, NDUFAF5, NTPCR, TM9SF3, LY96, ME2, CYB5A, TRMU, SYNCRIP, CA1, HSPA4, TNNI3, PISD, ATP5ME, KYAT3, MIEN1, RNF214, CAPRIN1, EIF4E2, HACL1, DNAJB5, FAM120A, MX2, MRPL16, FLNB, STRN, TRIAP1, SLC25A26, SLCO2A1, GAPDHS, CORO1A, PPP5C, ABCA8, CD14, VWA8, FITM1, RPS2, FAF2, CRYZ, NHLRC2, TPM2, CYBA, TNFAIP1, SRP54, PAM, MAOB, DHTKD1, IFIT2, RETREG1, SCP2, CPSF2, CCDC25, MRPL50, RDH10, NLRX1, MACF1, SEC24A, ADSS1, MFN2, PYGM, PNKD, PITPNA, MAP2, ENO1, S100A6, PPP1R3A, PIR, LYPLAL1, COTL1, PDLIM2, VTN, RPL18, TRIP11, HM13, FABP3, SERPINB1, CYB5R1, UQCRQ, UEVLD, SYNJ1, NIBAN2, TPP1, PTER, BIN1, AP1G1, REPS1, DLGAP4, OGT, GSTM3, DDX20, ABHD14A-ACY1, RAB13, TWF2, PDK2, OLA1, ATP5PO, P3H3, MRPL43, TIMM9, COBL, DDC, NEK9, PGRMC2, PHKB, AK4, SRP68, MYOZ2, NEBL, APOOL, FLII, ERMP1, PHB2, SMYD1, TAOK1, PFDN2, MOGS, MT-CYB, USO1, GATB, COQ9, ACSL1, RPL4, G6PD, MMAB, RAI14, UBE2V1, SLC16A7, CUL4A, NIT1, LIMS2, HSPA12A, PCNT, MLYCD, ECHDC1, JAM3, FKBP7, PPIB, MRPS35, SSR1, COA3, SEL1L, SPAG1, RUFY1, MRPL13, ADPRS, DDX1, IDH3G, MIEF2, DNAJA4, MAVS, PPIH, DNAJA2, OAS2, TOMM5, UBL5, ABCB6, DRAP1, HDHD5, CAV2, HDHD2, WIPI1, HAX1, CLU, PEPD, TDRD7, CCDC90B, TCHH, CPB2, HNRNPAB, DNAJC1, MB, GLRX2, MRPS25, TXNIP, PRPF6, PTPN6, CAVIN4, SNX6, CLEC14A, MRPL22, ESAM, FIS1, BPNT2, SMIM20, NARS2, LGMN, ABCC4, DOCK5, PRG4, LYRM4, RRM2B, PCDH1, AKAP7, PLN, C6, ANXA1, PTRHD1, PACSIN1, CLASP2, CDKN2C, BROX, DHDH, MMUT, CRP, PFN2, STAU2, NUCLEOLIN, TIPRL, SUCLG2, OASL, SENP8, ARFGEF2, PARVA, FAM3C, ME3, ETFA, GSPT1, HSPA9, MTREX, SGPL1, NFU1, PCCB, BTBD9, CLIC1, SACM1L, ARVCF, UBA6, DIABLO, ACP6, ATG7, PICALM, GCC2, MYH10, MT-ND6, LANCL1, SRL, PGRMC1, NRP1, ARL1, GRAMD4, MT-CO2, AFG1L, CTIF, RAC1, MFGE8, ERP44, EPM2AIP1, SND1, TRAK1, CDC37L1, USP15, ILF3, JCAD, NDUFAF1, GPX7, ALDH4A1, LMAN2, MRPL49, COX5B, MSRA, PCBD1, CISD1, COQ4, CAMK2B, ABRA, TINAGL1, ATP2A2, GLTP, ADAMTS1, URI1, RMDN3, FLAD1, RGL2, NDUFB7, ARL15, MPP7, ALDOC, GPHN, ADH5, PLAA, PLCB4, SPTA1, TST, DBT, CAP2, IVD, ARK2N, GLIPR2, TRAFD1, VPS51, COPZ1, UROS, CPT2, RILP, PTPMT1, CTSC, SUN2, UBA2, TSN, SOD1, LYRM1, SLC25A1, NDUFC1, SYPL1, STK4, PDIA4, CPPED1, D2HGDH, CCT4, SIRT5, STAT3, SUCLG1, EOGT, NPEPL1, RNF11, HECTD1, STAT6, LIMA1, ABRAXAS2, COASY, CCT2, CORO1C, CD9, SNCB, OGA, PTX3, NPPA, SERPINB9, PAPLN, SH3BGRL3, NUCB2, NUP50, EIF3B, BIN2, ACTR2, PLA2G15, MMP2, AP2B1, ATP2C1, PCSK1N, PHOSPHO1, QRSL1, PRDX1, HSPA5, ABLIM3, GPT2, CYBC1, NEXN, TMEM201, TAX1BP3, GOT2, NDUFAF6, NT5C2, COQ10B, TCP1, PVR, CKM, ITCH, CYP4B1, NUFIP2, RPS19, NRDC, ENSA, TOR1A, ETFB, CLTB, LARGE1, CLYBL, FUCA1, UBAP2L, FDX1, PRKAB1, DDRGK1, CDK5, TSFM, UBE4B, RCN1, WARS2, CCDC134, SGCG, PITRM1, ANKFY1, PLP2, TATDN1, EML4, MAPK8, P4HA2, DDOST, CORIN, GPX1, MYL12B, CCDC127, ARPC2, GPD1, BCAP31, SEC13, PTPN9, GLRX3, AKAP13, ENAH, OSTF1, FCHO2, SIAE, LOXL3, MRPS15, HIBCH, MAPK14, CARD19, CLPX, NAE1, NUDT5, TNFAIP8, TMEM126A, AASS, TUBB4A, CAP1, FXYD1, TTC32, MTAP, DIAPH2, RBKS, UFM1, TMEM87B, SLC12A2, FAM114A1, HOMER1, VCPIP1, SLC25A11, YIPF6, MRPL51, SLIRP, LTBP2, HOGA1, HSPH1, SRXN1, ITPR1, POR, AP2A1, ARHGAP5, BCKDHA, OSTC, BLVRB, ARF4, REXO2, CORO1B, SLC39A7, WASHC5, SNTA1, PM20D2, SNU13, CRYL1, MRPS6, SRP72, GRB14, MRC1, BSG, CLUH, SORT1, LIPA, NUDT2, RER1, STXBP3, NPC2, SRP14, RHOT1, JAM2, MYH6, CRABP1, ACAT1, SAMM50, MAPKAPK3, EIF3J, MRPL46, GCN1, DPYSL4, MNDA, HSDL2, MCAT, CCDC28A, MTX1, MRPL38, CKB, PGM5, UQCC5, LGALS3BP, FHOD3, GPD2, ABHD11, LGALS8, SQOR, WASL, RAC2, RAB6A, SPARCL1, ACADSB, PTPN1, EIF3K, PEF1, DMAC1, CAMK2G, SLC30A9, SEC23A, SPCS2, SAMHD1, SON, SEPTIN7, PLPBP, CCS, RAB27A, MTFP1, TM6SF1, CAST, NENF, EIF4G1, ANGEL2, RPL14, HSPA1A, PCMT1, ACTC1, FTO, GATAD2A, DHRS7C, MYH7, FSD2, CCT7, MPST, ITGAV, KATNAL2, MVK, ASNS, POPDC2, VPS37A, AHCYL2, FUNDC2, TRAPPC3, FAM162A, MIX23, NR3C1, FN1, HSPA4L, SGCB, SEC31A, GNA13, CALD1, CD99L2, SH3GL2, INPP4B, C8A, CCDC6, TBC1D23, GNPAT, ANK1, GLYAT, CLIC5, CALCOCO2, RPS25, COPA, PRKAG2, PGLYRP2, GOLGA1, RIGI, CD2AP, LGALS1, TOMM40, DLST, IPO7, DDB1, PCCA, DUSP3, ATP1A2, IFI35, WIPF1, ALDH1A3, VBP1, DYNLL2, GOPC, ACTR1B, CCDC80, SNCA, BANF1, NAA50, GADD45GIP1, SRSF4, ADAM9, CBFB, AMBP, GNAO1, BUB3, VPS18, ATXN2L, NDUFB11, TAGLN2, GATC, PLOD1, GRB10, F10, PLCL1, GBF1, SPAG9, MVP, SRGAP1, HEBP2, ATP1B1, CRABP2, MRPS30, NUDT1, ALDH1A2, SUCLA2, PDIA6, ERP29, LRRFIP1, WDR81, CERS4, RPL13A, NADK2, PPP2R5A, CRPPA, GOLGA5, PRMT5, RPS12, YIF1B, HSD17B10, TKT, PRKAA1, ERGIC1, STARD10, FUS, NCBP2, LAMA4, A2M, TTC19, CFI, SERPINH1, PALMD, PFDN1, PHGDH, TACC2, RDH14, EPB41, TUBA1B, RPN1, TRIOBP, TRMT10C, MTIF3, LAMTOR5, DAP3, ARHGEF6, MINDY2, ACE, ISLR, RARS2, EIF4E, EEF1D, PPTC7, LGALS3, SLMAP, SSPN, TNNT2, LRRC20, RPS8, G3BP2, MRPL4, EIF3L, MBLAC2, ACSF3, SIGLEC1, MRPL14, NRAP, TNNC1, ZC3H18, CYBB, GOLM2, AP1B1, RPS6KA5, EEFSEC, PDXDC1, CA4, CMC1, SPRYD4, EFEMP1, ACTA1, ASPA, NDUFA3, THYN1, GFPT2, MRPL39, FSTL1, NAPB, CAPZA2, SLC29A1, LDHA, ALDH1L1, TMED9, ADPGK, GMFB, SDHA, MRPS18B, HAGH, PRKAB2, FBL, STXBP6, KPNA3, ACTN2, TUBA4A, MTPAP, NECAP2, NCEH1, UBP1, CLTA, PCNA, MRPL42, FNBP1, ANKRD1, CORO6, AEBP1, MTCH1, PHKG1, ANXA5, SYNPO2L, LARS2, ADPRHL1, IGBP1, DNAJB11, GAR1, SLC9C1, AOC2, LBH, CTNNB1, LHPP, TMEM245, LTBP4, MYBPC1, TUBB, MME, IDH2, DDX23, DNER, PUS1, GCDH, POLDIP3, ABHD10, SUOX, SERINC1, UFC1, PTBP3, DARS1, CISD3, MRPL17, IFT22, TAPBP, RRAS2, AFG2A, MCEE, PDCD6IP, TAF7, S100A1, CDC42EP1, LCP1, RFTN1, DNAJC3, MFAP5, DAB1, PSMD14, PDPR, MLF2, MAP4, CUL5, GOLT1B, RANGAP1, ACOT7, STK38, HACD3, COA7, PRP4K, MRPL15, PAFAH2, RPL22, GANC, SRPRB, DBI, COL6A3, TRMT1L, EIF2D, CMYA5, PPP2R3A, MRPL3, MRPL41, C2, SYNJ2BP-COX16, VARS2, ARHGDIB, PDP1, ITSN2, ATP5F1B, FAM177A1, COX18, MYCT1, UNC45A, MRPS28, LRIG1, OCIAD1, MRPL47, PTGES2, GLG1, FASTKD4, CHMP4A, NDUFS2, PGM2L1, DDX5, BDH2, EIF3E, ARL8B, COMMD8, FRY, RYR2, PLPP3, METAP1D, CD200, ATP5PF, PON2, FAM114A2, DAPK2, KYAT1, SLC25A12, SPEG, AP1M1, RNF123, LAMB1, TXNRD2, GOLGA3, SFRP1, MRI1, GNB3, RAB24, MCCC2, CD163, DCN, TOR1AIP1, ECI1, GSDMD, SCLY, IMMT, MFN1, CASQ2, PFDN4, SERPINB6, MECR, L1CAM, MYBPC3, SLAIN2, PECR, VARS1, FASTKD1, EGFLAM, GPI, MRPL45, HDDC3, MYOC, C9, PLBD2, MRPL58, SQSTM1, POSTN, MAPRE1, VAPA, VDAC1, OGDHL, DSP, MTHFR, FGF1, ABI3BP, ERLIN1, ZC3HAV1, HNMT, FITM2, SLC7A5, ILF2, NDUFAB1, DLAT, THAP4, DNAJC7, YARS1, ANO10, ACP1, MAP1A, GSR, RTN4IP1, PMPCB, TBC1D15, CD36, FADS3, ITGA6, TOR1AIP2, FAM185A, ATPAF1, ARFGAP1, AUH, XIRP2, TCP11L2, PLTP, FXN, SH3KBP1, CA3, CBR4, SAMD9, CFH, PDIA3, MRPL53, UFL1, LDHD, RUFY3, CCDC51, ACBD3, SORBS1, CCT3, PPP4R1, SLC25A35, DYNC1I2, WRNIP1, CYP2U1, MRPS22, BCKDK, WDR44, CMPK2, IDH3A, KIFBP, ERI3, TNPO2, HACL2, PDLIM7, RBM15, RBPMS2, CMC2, MYBBP1A, DPH3, SIRPA, RPL24, PPP1R14B, COX6B1, ACADM, RBM28, PLEKHA6, FOCAD, PARK7, MALSU1, LAMC1, STAU1, NDUFS1, PTGES, NOP58, CDH5, PLD3, AHCYL1, TMED2, EFHD2, TRDN, ANKMY2, ACLY, CWC27, COL5A1, SRSF3, TIMCC, TACO1, GRSF1, CTNNBL1, DYNLL1, RPS28, ASPN, CHORDC1, BPHL, VNN1, GPD1L, TK2, ATP5PD, TARS1, INA, COPB1, SRPRA, SLC25A4, RIPOR1, SEC61A1, OPA3, TCOF1, HSPA13, AGL, TES, NAPG, LOXL2, PTGES3L, SLC25A21, AAMDC, MRPL37, MYH9, LRRC39, UQCR10, HSD17B12, SEPTIN9, MICU1, L2HGDH, ATL3, ADPRH, CUEDC2, GBE1, PTGR3, MBL2, GALK2, AQP1, ZYX, STRIP2, CHMP1A, ACACB, MTRES1, TNS1, ATG9A, CENPV, STAT1, DYNC1LI1, ILK, ARPC4, GAP43, RCC1L, CKAP5, LRRFIP2, LAMB2, PGM2, FBLN2, EIF4E3, CD93, IL18, AMT, ESYT1, GRAP2, ACAP2, UBE2J1, ATP6V0D1, CALU, NUBPL, GALNT2, MYG1, LBP, SAMD9L, PLXND1, TXN, GSTK1, TIMM10, CD48, CHCHD3, AFDN, CCT8, APOH, COX17, GJA1, RNF213, GTPBP10, ACAA2, PSME3, PHPT1, TIMM50, CYP20A1, HCLS1, MCAM, KIF3A, MSN, THNSL1, OMA1, NDUFB6, LDLRAP1, FXR1, PARL, CMAS, PTPRC, ACAA1, SLC25A3, VDAC2, ITGB1BP2, CRYAB, PKIG, MYLK3, PRKAR2A, KIF1B, SH3GLB1, CEP128, DEPTOR, RBM20, CFAP36, DMAC2, BAX, UBA5, GOLPH3, ADAR, SLC12A9, MGST1, TOP1, PDK3, MPEG1, NHERF2, SEMA4B, ACBD5, FGL1, TBL2, ITGB2, SUGCT, CNPY4, VAMP8, NAPRT, PPFIA1, CACYBP, TPM4, TM7SF2, RCN2, SYAP1, WASHC4, VAC14, NIF3L1, AGT, AKAP1, ISOC1, LRRC59, DAB2, DHRS7, HIP1, CAPZB, S100A11, MTFR1L, PYGB, PARS2, CFDP1, PFDN5, NUB1, ABCF1, ARFIP1, DTX3L, CSDE1, ACADVL, NME4, CANX, POPDC1, COPB2, ADCY6, ITGB1, REEP3, P3H1, PARP9, LCMT1, RAB3GAP1, HR, LEMD2, IVNS1ABP, SLC25A24, FAP, FBXO21, CLCC1, H6PD, VDAC3, HDLBP, DPEP1, DOP1B, DHX15, ADISSP, GRN, BZW1, KIAA1191, UBAP2, LACTB2, PRUNE2, MAK16, SEC61A2, ZFYVE16, ERAL1, LRRCC1, DUT, TUFM, PDHX, NDUFB3, NDUFA2, TOMM40L, PSMD2, ENDOG, STT3A, FKBP10, HDHD3, GLYR1, MYO6, MKRN2, ITGA7, MIMS1, ANKRD2, BZW2, JPT1, FN3K, PCP4L1, ROCK1, DST, EPHX2, LAMTOR1, ABCB7, SEC24D, SCO1, SLC2A4, TWF1, S100A4, PCID2, DDX6, ERC1, PIPOX, ITM2B, HSP90AB1, CNOT9, PGAM2, GYPC, BNIP3, TOM1, TMEM33, MYL4, BIN3, OXSM, DYNLT1, TNNI1, OXNAD1, EARS2, MYO1E, ADA, MACROH2A2, FKBP4, WDR1, CTSH, CALR, ENO3, TRAP1, PSMG4, PERM1, MMAA, ABCA6, PLOD3, CDK5RAP3, MRPS27, DNPEP, ANKRD17, FBLN5, INPP1, ITGA5, GPN3, SLC27A3, SEC63, MCU, STK3, OGDH, MCFD2, CKAP4, SVIL, DBNL, PLA2G7, RHEB, SOD2, SDF2, PDK1, AMPD2, USP25, NDUFB9, NDUFV2, ACO2, TBK1, TLN2, ACAN, TEP1, ARL6IP5, TSPAN15, ANO6, UQCRB, ANXA11, DLD, NDUFS5, VCAN, P4HB, SDHD, HADH, PPIC, HIKESHI, RAB12, VASP, HMGN5, VCP, KIAA1217, FRYL, DNAJC30, NDUFS3, NAALAD2, DPY30, HSPB7, UQCC2, ATP1B4, KLHL41, GOLIM4, NOP56, HCCS, PLA2G4A, CLPB, CARNMT1, ADAM17, PRDX4, AIFM1, ABCB8, OAS3, FILIP1, FLNA, TPRKB, SPON1, FNTB, GORASP2, ALDH6A1, CCT5, ISCU, MRPL40, ART3, PRKACB, PLCG1, AARS1, TRAPPC6B, RPL26, DCUN1D2, STAT5B, ACSS2, SSR3, MRPS5, COG6, AGK, TDRD3, PPP1R12A, MYH4, CAPN7, YWHAQ, CLTC, CPT1B, CLNS1A, FUNDC1, CAVIN2, CRTAP, EHD4, DAAM1, SPECC1L, APOC1, CS, ABCF3, SPG7, LPCAT3, AP3B1, ACSS1, PLCD3, MTX2, SLC25A13, ADHFE1, EIF3D, TMX1, ACYP2, GOLGA4, RGS10, CD44, ACSL5, SH3BGRL, SERPING1, MESD, TMX4, PACSIN3, ALAD, RINT1, MRC2, COG3, SHOC2, IFIT5, IDH3B, PRRC2C, SCARB2, ITGA9, FARP1, ALDH1A1, CLIC4, ABLIM1, MYOM3, CSNK1A1, FGL2, WDR82, COMMD7, MRPS11, FKBP9, ATAD1, NDUFA8, UCHL3, RPL18A, HSD17B8, DTYMK, EHD1, PDIA5, PSMD5, COPS4, CTNND1, OAT, NUP43, MPRIP, EPB41L1, ITGA3, TAP1, OSBPL1A, MRPL9, RPS13, TRIM72, MPI, JPH1, TEFM, MYO1F, NAA25, GOT1, GUSB, CUTA, GTF3C4, DSC3, PCBD2, PNPT1, PLEKHO2, MRPS23, MUL1, CSNK2A2, TANGO2, GALT, SEC62, ACTN4, LAMP2, VPS13A, ASRGL1, RPS16, SCRN3, PPP1R7, SGCD, ARHGEF1, TMED4, FAT1, ECHDC2, SRP9, HSPD1, DES, MRPL24, MT-ATP6, DNM1L, ARIH2, NDUFAF7, TRPT1, CZIB, SEC24C, AK1, IPO5, HRC, TEK, EFHD1, COX7A1, ECHS1, TMT1A, SMYD2, FMNL1, GUK1, CLIP2, STARD7, SERPINA6, TIMM44, ISG15, GFM1, NDUFAF4, SERHL2, NCBP1, COPG1, ABI1, UBA3, CAMK2A, LYN, LZTS2, MRPL18, PPOX, MDH2, SUPT16H, TXNDC12, VPS52, DNAJB12, TAMM41, FBLN1, ETF1, PARP4, SAT2, HERC4, NDUFS4, LTA4H, COX20, RAB27B, SLC37A4, HSPA12B, SCRN2, LDB3, MOCS2, OXCT1, COPZ2, HSP90B1, YWHAZ, MRPL1, POLDIP2, SHMT2, EIF3H, ABCC1, MGP, EPS15, TAOK3, PAPSS1, ANXA8, ACADL, KLHL31, TNPO1, IKBIP, EIF3F, B2M, NAXD, TACC3, PFDN6, AKT3, TMED7, CARS2, NAXE, RPS5, MYL6, LYRM7, TAF10, CD109, MTCH2, ISOC2, GFM2, DNAJB4, UGGT2, ECHDC3, MYORG, HYKK, TMEM11, TIGAR, COQ6, RTCB, NUP155, PRPS1L1, SYN1, PTGFRN, SEC22B, PLOD2, LRRC10, DMD, XIRP1, NT5C3A, TGFBI, PDXK, CAPG, KLHL40, CPSF6, C1orf50, MRPS10, UQCRC1, ALDOA, SHMT1, EIF3I, NDRG1, PRDX6, LAMP1, FHL1, TMEM143, RAB11FIP5, FRMD8, CA14, RRBP1, TIMM8B, ZFPL1, EIF2S3, FN3KRP, NUDT9, XPNPEP3, TM9SF2, TFPI, KGD4, MSRB1, PPM1G, MAP3K5, ALDH5A1, STAM2, HK2, HADHA, TRIM47, AP1S2, PROB1, TVP23B, COQ8A, CTSK, PDHA1, VPS11, WDFY1, PGAM5, TMED10, RRAD, TMCO1, SCCPDH, PHB1, CAND2, LMAN1, FETUB, GRHPR, PPM1A, BCKDHB, FOXRED1, MTIF2, COPS2, EPS15L1, HYOU1, HSPG2, FKBP5, TJP1, LASP1, TPI1, SKIC2, TRIM61, MYD88, AMACR, WBP11, CYB5R3, EEA1, TUBA1A, COQ7, DPP3, RAB14, SKIC3, BDH1, NFIB, GNB5, C1orf21, TP53I11, ARCN1, TSLIG1, SAP18, PYROXD2, CCN2, AGPS, EMB, SCRN1, IMPA1, EFNB1, ACAD10, MLIP, PFN1, ATP5F1A, LIAS, MIEF1, RNMT, SEC11A, SLC3A2, SPTBN4, SWAP70, USP24, ARHGAP18, ERLEC1, S100A13, GGPS1, CTSB, AS3MT, MRPL19, TIMM21, NIT2, NAGLU, ADCY9, STK38L, MRPL2, C8B, STRN3, FTL, PCDH7, MCUR1, IARS1, SNX5, ITPA, PRPF40A, RDH13, CD74, COX4I1, OPA1, MAP1B, RMDN1, USP9X, NSUN4, GOLGB1, EML3, ROCK2, TFAM, PPP3CC, ARPC1B, GPX8, ITIH2, MTR, PPM1K, ATG4B, DHRS11, CCDC186, CD59, MARS2, JPH2, PRKAA2, TRADD, MRM3, PLGRKT, MIF, EIF2S2, HDDC2, CNIH4, CUL1, C11orf96, MYH2, AK3, BID, TSLIG3A, NFIA, SCPEP1
Column: ao4c09377_si_001.xlsx-2D_nano_Significant-Gene_name

Paper: PMC11966270 (part 2 of 3)
